Gene lists read by software from the paper's tables and supplementary files (Rummagene). Names were converted to human gene symbols, whatever the organism studied; row order is not kept.

Genes (18): BDNF IL10 IL13 IL15 IL17A IL18 IL1RN IL2 IL22 IL27 IL31 IL4 IL5 IL6 IL7 IL9 KITLG LIF
Column: 12886_2017_Article_572.nxml--Unnamed_0
Caption: in Tables 2, 3 and 4. The DR patients had significantly higher concentrations of IL-**6**  Increased cytokine levels in the aqueous humor and serumIL-6IL-8IP-10LIFHGFVEGF-A

Paper: PMC5625688
